Gene lists read by software from the paper's tables and supplementary files (Rummagene). Names were converted to human gene symbols, whatever the organism studied; row order is not kept.

Genes (56): ROBO1, SKAP1, LRRFIP1, CDH17, GUCY2C, GBA3, EIF3A, RAB4B, PSMD8, HMGCS2, ZCWPW2, LAMP2, MRPS16, DAB1, ZFHX4, PDZD2, ASAH1, RBKS, IP6K2, LMBRD1, ARHGAP36, DRC11, MAPK12, GHRHR, BTBD7, NDUFA6, CMIP, NDUFC1, ANKH, DCC, FREM1, SRSF5, DPYSL5, RNASE4, CCL15, TMEM141, CKAP5, CERKL, KCNC2, CCL14, CD59, BBOX1, RIC3, SPINK1, TM9SF3, ETV1, MAMDC4, THADA, COL4A3, CIAO1, ASCC3, GNAL, DDC, DACT2, TMEM170A, MAGI1
Column: Data_Sheet3.XLSX-Hoja1-Unnamed_10
Caption: Click here for additional data file

Genes (7): PDZD2, MAGI1, LRRFIP1, THADA, ZCWPW2, DCC, RIC3
Column: fendo-05-00046.nxml--Gene
Caption: full-length protein (33). The seven genes with CR-APA are described in detail in Table **4**  Genes with CR-APA specific to the SI-NETsDCCPDZD2MAGI1ZCWPW2LRRFIP1RIC3THADA

Genes (57): ROBO1, THADA, LRRFIP1, DDC, DACT2, MAPK12, COL4A3, DAB1, DPYSL5, MAMDC4, SRSF5, DRC11, CERKL, TMEM141, IP6K2, ZFHX4, EPB41L4B, NDUFC1, GHRHR, ASAH1, ZCWPW2, SPINK1, TMEM170A, RAB4B, MRPS16, TDRD9, ARHGAP36, ASCC3, BTBD7, RIC3, EIF3A, PSMD8, KCNC2, CMIP, CIAO1, UGT2A1, GBA3, HMGCS2, ANKH, RBKS, GUCY2C, NDUFA6, RNASE4, LAMP2, BBOX1, FREM1, GNAL, CD59, CKAP5, SKAP1, LMBRD1, ETV1, DCC, MAGI1, TM9SF3, PDZD2, CDH17
Column: Data_Sheet4.XLSX-Sheet1-Unnamed_2
Caption: Click here for additional data file

Genes (57): CCL15, TMEM141, KCNC2, PSMD8, LMBRD1, RNASE4, GUCY2C, MAGI1, SPINK1, CKAP5, DCC, MAMDC4, RIC3, DPYSL5, IP6K2, CD59, CMIP, DAB1, GNAL, BTBD7, ROBO1, GBA3, TDRD9, TMEM170A, CIAO1, THADA, RBKS, ETV1, LAMP2, CCL14, HMGCS2, GHRHR, BBOX1, RAB4B, NDUFC1, FREM1, ARHGAP36, CDH17, NDUFA6, EIF3A, CERKL, TM9SF3, SRSF5, ASCC3, MRPS16, LRRFIP1, MAPK12, DRC11, ZFHX4, PDZD2, DDC, SKAP1, COL4A3, ZCWPW2, DACT2, ASAH1, ANKH
Column: Data_Sheet4.XLSX-Sheet1-Unnamed_3
Caption: Click here for additional data file

Genes (16): PSMD8, LRRFIP1, CD59, DCC, NDUFA6, RIC3, ANKH, TM9SF3, MRPS16, DACT2, CIAO1, ZCWPW2, SRSF5, THADA, MAGI1, PDZD2
Column: Data_Sheet5.XLSX-Sheet1-Supplementary_table_3_Genuine_cases_of_APA_leading_to_either_3_truncation_of_mRNA_coding_regions_or_3_UTRs
Caption: Click here for additional data file

Paper: PMC3995063
